Source: Rummagene, which extracts columns of genes from supplementary tables. Genes are given as human symbols even where the study used another organism, and not in the table's order.

Genes (36): AARS2, ACAD9, AIFM1, CARS2, CHRNA4, CHRNB1, COQ4, DNM1L, ETFDH, GFM1, GTPBP3, HIBCH, HSD17B10, LIPT1, MT-ATP6, MT-CO2, MT-CO3, MT-CYB, MT-ND1, MT-ND3, MT-ND4, MT-ND5, MT-ND6, NARS2, NAXE, NDUFAF5, NDUFS1, OPA3, PANK2, PDHA1, PDHB, POLG, RARS2, SMARCA2, TWNK, WARS2
Column: 41598_2023_Article_31134.nxml--Gene
Caption: Among the 503 patients, mitochondria-related variants were identified in 46 (8.5%) (Table **1**)  Summary of clinical features of patients with mtDNA or/and nDNA variantsHIBCHPANK2AARS2GFM1AIFM1HSD17B10CARS2POLGCOQ4OPA3GTPBP3PDHA1WARS2LIPT1ACAD9PDHBDNM1LNAXEETFDHNDUFAF5TWNKCHRNB1MT-TL1MT-ND3MT-ATP6MT-ND1mtDNA (tissue)MT-CO2, MT-ATP6MT-ND4MT-ND6MT-ND5RARS2NARS2MT-CO2NDUFS1MT-CYBSMARCA2CHRNA4MT-CO3

Paper: PMC10015028
